Paper: PMC10243012
Gene lists read by software from the paper's tables and supplementary files (Rummagene). Names were converted to human gene symbols, whatever the organism studied; row order is not kept.

Column: 12969_2023_Article_833.nxml--Target
Caption: 100% CD90-positive and 99.4% CD14-negative, and were therefore homogeneous primary oligoarticular FLS (Fig. 1). MiR-27a-**3**  FLS pro-inflammatory potential remained intact after miR-27a-3p transfectionSFIL6IL8CCL2MMP3IL-6IL-8
Genes (7): CCL2, CXCL8, GAPDH, HPRT1, IL17A, IL6, MMP3

Column: 12969_2023_Article_833.nxml--Untransfected; 12969_2023_Article_833.pdf-5-Unnamed_0
Genes (4): CCL2, CXCL8, IL6, MMP3
